Paper: PMC10961356
Source: Rummagene, which extracts columns of genes from supplementary tables. Genes are given as human symbols even where the study used another organism, and not in the table's order.

Column: Table2.xlsx-ACMG_Clasification-Gene
Genes (12): AR, BCHE, ESR1, HFE, IGF2, NOTCH1, OTOF, POLR3B, SMARCA4, SOS1, TRDN, XRCC4

Column: Table2.xlsx-CNVpred_WES-Gene
Genes (370): ACOT1, ACOT2, ACSM2B, ACTR3C, ADCY7, ADGRE5, AGAP4, AGAP9, ALKBH3, ALPG, AMY1A, AMY1B, ANKRA2, ANKRD20A1, ANKRD30A, ANKRD36, ANKRD36B, ANKRD36C, ANXA8, ANXA8L1, APOBEC3A, APOBEC3B, APP, ARHGEF5, ARL17A, ARL17B, ASAH2B, ATAD3B, ATPSCKMT, BMP8A, BOP1, BTNL2, BUD23, C4A, C4B, CABLES2, CCDC74B, CCT5, CDH13, CDK11A, CDK11B, CEL, CENPVL1, CENPVL2, CFHR1, CFHR3, CFHR4, CGB3, CHRNA7, CLCNKB, CLEC18B, CLEC7A, CNKSR2, CNTNAP3, CNTNAP3B, COL16A1, CPSF1, CPT1C, CSH1, CT45A2, CT45A3, CT45A8, CT45A9, CT47A6, CTAGE15, CTAGE4, CTAGE6, CTAGE8, CTRB2, CYP21A2, CYP2A6, CYP2F1, CYP4F12, CYP4Z1, DCUN1D1, DEFB4B, DIPK1C, DMBT1, DMRTC1B, DTX2, EFHD1, EIF1AD, ERVV-1, F8, FAM131C, FAM153A, FAM163B, FAM25C, FAM86B1, FAM90A1, FAM90A26, FBXW10B, FCGBP, FCGR2B, FCGR2C, FCGR3A, FCGR3B, FFAR3, FNBP1, FNTB, FOXD4, FOXD4L1, GAB1, GAGE12H, GBP3, GGTLC3, GIT2, GK5, GOLGA6A, GOLGA6B, GOLGA6C, GOLGA6D, GOLGA6L1, GOLGA6L4, GOLGA6L6, GOLGA8A, GOLGA8B, GOLGA8F, GOLGA8G, GOLGA8J, GOLGA8K, GOLGA8N, GOLGA8O, GOLGA8Q, GOLGA8R, GOLGA8T, GPR42, GSTM1, GSTT2, GSTT2B, GTF2H2, GTF2I, GYPA, GYPE, H2AB1, H2BW1, H2BW2, HBG1, HIBADH, HIP1, HLA-C, HLA-DRB1, HLA-DRB5, HNRNPCL2, IGSF11, IMPACT, JKAMP, KIAA1586, KIAA1671, KIR2DL1, KIR2DL3, KIR2DL4, KIR2DS4, KIR3DL1, KIR3DL2, KIR3DL3, KRT6C, KRTAP4-8, KRTCAP3, LCE1D, LCE3B, LCE3C, LGALS7, LGALS9B, LGALS9C, LILRA6, LILRB3, LIMS1, LOC102724197, LPA, LRCH1, LRRC37A, LRRC37A2, LRRC37B, LTBP3, MAGEA6, MAMDC4, MAP4K2, MBD3L3, MBD3L4, MBD3L5, MGAM, MMP23B, MRC1, MRGPRX1, MUC15, MUC2, MUC22, MYEF2, MYH8, MYO15B, NAIP, NBPF1, NBPF4, NBPF6, NBPF8, NEB, NELL2, NLGN4Y, NOTCH2, NPIPB4, NPIPB7, NPIPB9, NPW, NUTM2B, NUTM2D, NUTM2E, NXF2, NXF2B, OPN1LW, OPN1MW, OPN1MW2, OPN1MW3, OR11H2, OR2A1, OR2T10, OR2T11, OR2T35, OR2T5, OR4C11, OR4F5, OR4K1, OR4K2, OR4K3, OR4K5, OR4M1, OR4M2, OR4N2, OR4N4, OR4P4, OR4Q3, OR4S2, ORM1, ORM2, PARG, PCDH10, PCDHB8, PCSK7, PDPK1, PGA3, PGA4, PGM5, PIGB, PKD2L1, PNRC2, POLR2J2, POLR2J3, POMZP3, POTEB, POTEB2, POTEB3, POTED, POTEF, POTEH, POTEJ, POTEM, PRAMEF17, PRAMEF18, PRAMEF25, PRB1, PRR23D2, PTPRS, RALYL, RASA4, RB1, RGPD1, RGPD4, RGPD8, RHCE, RHD, RHOT2, RIF1, RPAP3, RPH3AL, RRP7A, RSPH10B, RSPH10B2, RUFY1, SAXO6, SBNO2, SIGLEC11, SIGLEC14, SIGLEC16, SIRPA, SIRPB1, SKIC8, SLC13A1, SLC25A24, SLC35E2B, SLX1A, SLX1B, SPACA5, SPAG11A, SPAG11B, SPATA31A6, SPDYE16, SPDYE17, SPDYE18, SPDYE2, SPDYE3, SPINK14, SPMIP4, SRGAP2, SRGAP2B, SRGAP2C, SRSF10, STRC, SULT1A1, SYT15, TAS2R43, TBC1D3, TBC1D3D, TBC1D3E, TBC1D3G, TBC1D3I, TBC1D3K, TBC1D3L, TCAF1, TCAF2, TENM4, THOC3, TIMM23, TMEM191B, TMEM191C, TMLHE, TNXB, TP53TG3D, TPSAB1, TPSB2, TPTE, TRIM49, TRIM49C, TRIM49D1, TRIM49D2, TRIM64, TRIM64B, TTN, TUBA3E, TUBB8B, UBXN8, UGT2B17, UGT2B28, UPK3BL2, USH1C, USP17L10, USP17L11, USP17L12, USP17L13, USP17L15, USP17L18, USP17L2, USP17L3, USP17L7, USP17L8, VCX, VCX2, VTI1A, WASHC1, WASHC2A, XKR3, ZCWPW2, ZDHHC11, ZDHHC11B, ZNF451, ZNF605, ZNF705B, ZNF705D, ZNF717, ZNG1B, ZNG1F

Column: Table1.xlsx-ACMG_Clasification-Gene
Genes (11): AR, BCHE, ESR1, HFE, NOTCH1, OTOF, POLR3B, SMARCA4, SOS1, TRDN, XRCC4

Column: Table1.xlsx-CNVpred_TSO-Gene
Genes (87): AKR1C4, ANAPC1, ANO7, APOBEC3B, ASAH2, BCR, C1R, C4A, CAMK4, CATSPER2, CBX2, CCL4L2, CD177, CDK11A, CFHR1, CHIT1, CHRFAM7A, CLPS, COG6, COL11A2, COL12A1, COX4I2, CR1, CSMD3, CYP21A2, CYP2D7, CYP2E1, CYP4F12, DAZ4, DMBT1, DMXL1, DTNA, EPHA7, FCGR2B, FCGR3A, FCGR3B, FLNA, GCGR, GLO1, GRIN1, GSTM1, GSTT1, GSTT2, GSTT2B, HBG1, HLA-A, HLA-B, HLA-DQA1, HLA-DRB5, HLA-G, IDUA, IL9R, KIR2DL4, KIR3DL1, KIR3DL2, KLF10, LCE3B, LCE3C, LILRA3, LPA, MRC1, MUC4, NCF1, OCLN, OPN1LW, OPN1MW, OPN1MW2, OTOA, PAX2, RABGGTA, RAET1L, RECQL4, RHCE, RHD, SCN2A, SCN3A, SCO2, SIGLEC14, SPTBN5, STRC, SULT1A1, TAS2R43, TPSB2, TYMP, UGT2B28, UGT2B7, USH1C
